Gene lists read by software from the paper's tables and supplementary files (Rummagene). Names were converted to human gene symbols, whatever the organism studied; row order is not kept.

Genes (7): RPL4, SLC20A1, SLC20A2, SLC34A1, SLC34A2, SLC34A3, TRPV6
Column: life-15-01083.nxml-Table_3-Gene

Genes (6): SLC20A1, SLC20A2, SLC34A1, SLC34A2, SLC34A3, TRPV6
Column: life-15-01083.nxml-Table_12-Items; life-15-01083.nxml-Table_13-Items

Paper: PMC12299020
